Paper: PMC6039024
Source: Rummagene, which extracts columns of genes from supplementary tables. Genes are given as human symbols even where the study used another organism, and not in the table's order.

Column: pone.0200416.s008.xls-sheet-H1_HLC
Caption: without Notch inhibition, orange Shown are pre-selected, significant GO-Terms, for full data set see **S4**  Venn sets.The genes included in the different sets of the venn diagram shown in Fig 5D are listed in this table.(XLS)  Click here for additional data file
Genes (338): IL1RN, DOCK3, HOPX, THBS4, GDPD2, HHIP, CYP19A1, ZNF624, HTRA4, GJB1, GAREM1, LRRC15, STXBP4, SLFN11, MAPK10, SPTLC3, SPAG4, TMEM229B, ANGPT1, ZNF701, TBC1D32, PLEKHG1, POPDC2, ZFP14, GRTP1, ADAMTS13, CYP4X1, ANO1, CYP11A1, ARHGEF39, ERVW-1, ZBED8, LRRTM1, MEPE, KLRC3, APOC3, CASQ2, POU6F2, EDNRA, MBD5, IL36RN, APLN, DTX3, ESRRG, SLC51B, HPDL, LIN7A, GPD1, PLA2G12B, ATP6V1B1, CCR7, CFAP300, ST6GALNAC3, ZGRF1, ZNF625, CYP24A1, SYT6, KAZALD1, PCDHB14, HOXB3, PELI2, CLDN10, APOM, POTEM, LYST, TMPRSS11F, LEAP2, ELMOD1, RYR2, NCOA2, ZXDB, ADGRD2, SOAT2, CCDC169-SOHLH2, MFNG, ZNF273, SLC38A4, TENM4, ADGRD1, HHATL, ENOX1, FMO4, SKOR1, DNAH2, TMEM150C, CHI3L1, CADPS2, TMEM229A, DGKB, APOA4, TMEM132E, PCDH11X, TNFSF10, VIT, TIRAP, TFAP2B, LGR5, METTL24, CACNA2D3, HOXA1, HAS2, RTP4, PXDNL, PGM5, ZBTB25, DDTL, KCNC1, MYO7A, TREM1, CXCR6, FBLN7, SORCS1, KNDC1, IGSF1, GUCY1B1, TSHZ1, LARGE2, BNC2, PRDM5, MYCT1, ART4, HPX, ABCA12, FABP7, PLSCR5, STRC, CCNP, STAMBPL1, FYB1, CTF1, FRY, NXPH2, ADGRF4, NBPF3, ADAMTS2, MYH6, FAM20A, BRCA2, RAB36, ATN1, ADCY1, BCDIN3D, C8B, ABCA4, WFDC1, TULP1, PCDH17, CDH10, GNMT, SLC13A4, APOC2, WHRN, LSAMP, TCP11L1, SPMIP4, MEIS1, ODAM, MAGI2, NOS3, LRTOMT, NEMP2, CEACAM16, FBXO4, BBOF1, EYA2, DLX5, ACP3, ENPP1, MRGPRX1, HTR1E, KLRC4-KLRK1, PPP1R1B, INTS6L, MST1, SEMA3E, C17orf100, TMC5, SST, ZNF441, AMBN, LGALS2, APLNR, ERVFRD-1, GABRE, CCDC146, MMP1, NPR3, FADS6, SOST, GUCY1A1, FAM151A, ADAMTS6, SH2D3C, PROK1, RUNX1T1, HOXB2, ZNF587B, BCLAF3, CCR1, LMO2, LYG1, LGALS14, TRIM55, RAPGEF5, RAB39B, PLCL2, GREM2, NTRK2, CRABP1, FABP1, IRX1, TP63, EYA1, PRDM7, ZNF461, HAVCR1, ZSCAN31, TRPV2, DMRTA1, ELF5, SOX3, CFC1, NKD2, FOXI3, SYT16, APOB, KLHL13, MED12L, AFF3, SULT1E1, GADL1, DLX3, ADGRG2, FAM3B, IRX3, ECEL1, BAALC, RBM14, KIF26B, RASGRF1, KIAA1328, BEND5, HCFC2, KIF15, LRRTM4, ENPP2, DCN, RIPPLY3, ATP6V0A4, CDH17, SPARCL1, SYDE2, PPP2R2B, PDXDC1, CDC14A, ZNF714, FAM78A, BMP5, SLC44A4, ZNF90, TIGD7, SOX6, DPP10, C3orf70, SLC4A8, ENPP7, ATP6V1C2, ANKRD20A1, RBBP8NL, FBN3, LIX1, GSAP, CMYA5, ADAMTS19, SYCE3, MTTP, SLC16A10, OXGR1, SHISAL1, PRSS12, RARB, TF, TREML2, UGT2B11, PTPRZ1, ZNF141, TMEM176B, SOSTDC1, SGCG, CRISP3, FAM184A, CLIC3, AIM2, ATP12A, STOX2, LMO1, NDNF, AK9, MRGPRX3, HS3ST6, SLC10A7, GATA5, OR10Q1, TMEM171, CLEC1A, CTTNBP2, ZNF493, PIWIL4, SLC15A1, HSD11B2, PER3, HS6ST3, SYNDIG1, PDP2, ACSM3, CA5B, CYP2J2, INSL4, BLNK, ABCC2, PIR, GJB6, ZNF521, FBXL16, PRR21, ZRANB3, COL21A1, ACADSB, XKR6, CRYBA1, HAND2, SMAD9, CDON, CRH, PAK3, F5, SLC6A3, CYP2W1

Column: pone.0200416.s008.xls-sheet-H1_EDEC
Genes (61): PCDHA10, IL34, CALHM3, ZNF582, JAKMIP3, FGR, BMP10, PLD5, NPFFR2, PRSS36, OR6F1, NHLH2, ELAPOR1, CCDC154, NIBAN3, GUCY2D, VASH2, ACTRT3, PSAPL1, PAPLN, PLAC1, IRGC, GJD2, TTC16, ITGAL, SPATA25, MEDAG, KCNA3, UNC93A, MAPK8IP2, PPP1R36, SLC14A2, CA8, KCNJ15, C6orf52, CAPN14, ALKAL2, SYN2, SHISA7, GNG3, CUZD1, ERAS, KCNS1, ADAMTS5, SYT8, RPL3, SPHKAP, PSG6, STOX1, ST8SIA2, CFAP107, GNA14, SLC22A11, FERD3L, ZSCAN22, CFAP65, URAD, CD300LF, RASD1, PLA2G2F, TDO2

Column: pone.0200416.s008.xls-sheet-H1_HLC_AND_H1_EDEC
Genes (121): GHR, ITGA9, HS3ST3B1, UBASH3A, MMP16, DUOX2, PEX11A, SLC39A5, KAT2B, NID2, PGLYRP2, PRLR, CENPP, MUC15, HOXC6, TRPM6, MTUS1, RAD52, SERPIND1, SLC16A9, CD1E, PLPPR2, KRT3, AADAT, SHISA2, LEFTY2, CASKIN1, LATS1, HASPIN, NGEF, RGCC, SLC16A12, NLRP9, ADAP2, FRZB, GFI1, EFCAB12, SLC16A14, ZMAT4, PLCH1, SACK1A, GEMIN8, SIGLEC1, ANPEP, SLC4A4, C1orf105, ZFP69B, GGT7, HOXB4, ZNF341, RELN, B4GALNT4, AXIN2, CA12, GKAP1, OSR2, RGS4, NUTM1, LSMEM2, LCE1E, ADRA1A, ZSCAN1, PCLO, PDGFRA, ZDHHC15, TDRD3, SEMA3D, TERT, PAX4, DNAJC22, CYP2C18, ZNF239, LNP1, RPS6KA5, ZNF182, GABRA2, KLHL34, DNAAF19, KLK10, HS3ST1, TNNT3, CRNN, LRRC69, NTS, DUOX1, RBM43, PAQR9, RASGEF1B, CSKMT, MYORG, CPN1, SLC39A2, GAL3ST1, KRT23, PTPRR, PLA2G2A, KYNU, WDR27, AURKC, CALCB, TP53TG3, MAGEC3, CHST9, CGB7, HCN3, RADIL, S100A1, CRYM, SLITRK6, PROZ, WNK2, FOXA1, TESC, PCDH9, RGS6, LAMA4, MORN3, DRC12, THNSL1, KCNN2, ZNF843

Column: pone.0200416.s008.xls-sheet-H1_EDEC_inh
Genes (68): SCAND3, RNF151, FGF12, AQP8, KCNE1, PPM1K, ACSM2A, CD3D, OR2F2, TMC7, ART3, CPNE5, MBLAC1, TSSK2, PTPN7, STRIP2, TSTD2, MAP4K1, MYOZ2, CNFN, OTULINL, BARX1, PIK3AP1, IL6R, NALF1, EDAR, UPK1A, ZNF599, TNFSF4, XIRP1, PNMA8B, FMN1, ZAR1L, CD80, KCNJ4, C8orf48, AKR1B15, IFITM10, F8, CEP112, FAM111B, NFASC, CLSPN, COL5A3, NRL, SLC1A2, CCDC9B, NPM2, LY75, KIRREL1, SPEM1, SULT4A1, TTLL9, SNED1, GHRHR, LOC100652777, ULBP3, ST8SIA5, HRH2, IFT56, RNF175, ADAT2, NTN1, LDB3, NUDT10, CAMK2N2, HCK, NOS2

Column: pone.0200416.s008.xls-sheet-H1_HLC_AND_H1_EDEC_inh
Genes (63): ACSM5, SENP8, ENHO, MT1B, KLC4, CA14, SIGLEC14, REC114, FANCB, ERV3-1, LHX6, ZNF229, MPHOSPH9, BMP8B, TJP3, CPNE6, DGKE, BCL9, KRT9, H1-3, NHS, DNAAF2, PCDHB8, ZNF597, CHRNA4, MYADML2, ACOT11, KCNJ9, GH2, PCOLCE2, IL31RA, SH3TC2, ZNF138, HS3ST3A1, GPT, CKAP2L, SGO1, ZNF709, ASCL4, KCNK5, TMEM255B, TMTC1, N4BP2L1, RAVER1, IHO1, TTC9B, CYP4F3, CELF4, ZNF470, IQGAP3, ZNF530, LMNB1, CLDN16, PKD1L1, OR8B8, C16orf46, CYP3A5, DEPDC7, CHRM4, LSMEM1, CALML3, GSTM4, KCNIP1

Column: pone.0200416.s008.xls-sheet-H1_EDEC_AND_H1_EDEC_inh
Genes (250): ARHGAP31, OLFML2B, RAET1G, DISC1, KIF19, CEP97, CCDC81, SHROOM1, CNTNAP1, PNMA2, LAMB3, ENKUR, SYT12, ODAPH, NAV3, TOX2, IL27, TNFRSF4, PEAR1, CDK5R1, SYK, PBX4, SH3GL2, ULBP1, PSG7, OCA2, CDA, PRELID3A, ICAM5, TAC1, NEFL, TCEA3, SALL1, TOMM40L, FGF1, GARIN1B, HS3ST4, DCLK2, MN1, ABHD14B, TBC1D31, ADTRP, SYT14, DNM1, TGFA, ZSCAN4, GALNT8, VEGFC, LIPH, CATSPERZ, THBS2, TAGLN3, FRAT1, NEURL1B, ZNF215, GDF5, REM2, RCBTB2, NACC2, ZIC3, FOXL2, LMX1A, ZFHX2, SORBS2, LPAR6, CDH8, FLI1, FOXL2NB, PSG2, FRMD3, GJB3, CCL4, NRBP2, TMEM217, CORO2B, SP140, RHEBL1, PARVB, DAPK2, NTM, PTGER4, RFLNA, PCDH19, TMEM151A, EHF, MALL, POPDC1, KCNJ12, PLCG2, ZNF30, ZEB2, TRIM47, KICS2, MAP3K5, CHRNA9, F2RL2, CXCR4, TCEAL7, CADM3, MYBL1, LAT, FAM241A, ADRB2, PGAP4, RHOJ, LOXL4, ROBO4, DDN, BFSP1, ABTB3, MLLT3, SPANXB1, GYPB, ALOX5AP, FSBP, CLTCL1, SULT1C4, RAET1L, CRPPA, SLC6A15, AQP1, LRRC4C, EPHX4, MAP3K7CL, NAF1, CCL5, ACSL5, FOXC2, MOBP, CD52, LRAT, FAM25A, ANGPT2, TMEM52B, CTAG2, NRIP3, MCTP1, MYEOV, CHSY3, CHAC2, HCN4, PLXNC1, DGAT2L6, SLC43A3, CSPG5, DNAAF10, G0S2, NCALD, TLR2, WNK4, PLPP4, GLT8D2, COL13A1, MFSD2A, ECSCR, TCERG1L, ANO7, CGAS, THBD, SLITRK4, S100A2, HTR1D, VRTN, ADAMTSL3, LYSMD1, DAGLA, SCEL, FZD9, SH2D2A, NALF2, AOC2, CHST2, CNIH3, PSG9, SPOCK2, SERPINB7, DHRS2, GSDMA, ABCC3, CNRIP1, ITPRIPL1, OPRL1, LAPTM5, TNFRSF11B, ZNF792, RNF125, RTP1, LAMA2, PPP1R14C, HDAC9, KCNF1, MICAL2, ZNF516, OXER1, CHADL, BICC1, ITPR1, PLLP, ITGA11, CHRNA2, MARCHF4, PDCD1LG2, CD83, TENM2, TRIM7, SERPINB5, MOCOS, TMOD2, NPTX1, OR51D1, LGI3, TM4SF18, TAF13, DCLK1, NFIB, PALD1, GLDN, PLAAT5, CSRP3, OR7D4, TIMP4, IL11, WDHD1, RNASE13, TMEM169, ULBP2, CCR10, MAMLD1, ATP10A, ADAM23, CLDN11, ADGRL4, SPATA31D3, SAA1, PTHLH, CCL3, ATP2A3, ARHGEF6, RAC2, KLHL25, SH3RF3, SCARF1, NKX2-5, POLR3G, SETDB2, ITPRIP, FAM163B, FRMD5, SYTL4, PTAFR
